Gene lists read by software from the paper's tables and supplementary files (Rummagene). Names were converted to human gene symbols, whatever the organism studied; row order is not kept.

Genes (10): GNG10, HDAC3, CALM2, GSK3B, GNG7, HACE1, HDAC9, GNG13, CALM1, HSPA8
Column: mmr-22-06-4696.nxml--Gene_symbol
Caption: HECT domain and ankyrin repeat containing E3 ubiquitin protein ligase 1, GNG10 and GNG7 (**Tables II**)  Hub genes identified in the Protein-Protein Interaction networksCALM2CALM1HDAC3GSK3BHDAC9HSPA8GNG13HACE1GNG10GNG7

Paper: PMC7646872
